Paper: PMC7090028
Gene lists read by software from the paper's tables and supplementary files (Rummagene). Names were converted to human gene symbols, whatever the organism studied; row order is not kept.

Column: Table_1.xlsx-CG-DNA_methylation_level_of_CSC_marker_genes_for_mCG_among_different_genome_regions; Table_1.xlsx-CHG-DNA_methylation_level_of_CSC_marker_genes_for_mCHG_among_different_genome_regions; Table_1.xlsx-CHH-DNA_methylation_level_of_CSC_marker_genes_for_mCHH_among_different_genome_regions
Caption: bp paired-end strategy, and we obtained 6.67 × 107 clean reads for each sample (**Supplementary Table S1**)  Click here for additional data file
Genes (31): POU5F1 LGR5 FZD4 CD38 FUT4 CEACAM6 ALDH1A1 EPCAM SOX2 NGFR SLC2A13 ABCA5 CBX3 NCAM1 PROM1 MET CXADR KDM5B KLF4 DCLK1 ALOX12 KIT ABCG2 HOXD9 CD44 NNAT FUT3 RB1 CXCR4 ST8SIA1 NES
